Paper: PMC11409027
Gene lists read by software from the paper's tables and supplementary files (Rummagene). Names were converted to human gene symbols, whatever the organism studied; row order is not kept.

Column: mmc2.xlsx-ST3-Unnamed_1; mmc2.xlsx-ST3-Unnamed_2
Genes (518): ABCA1, ABCB7, ABCB9, ABCC2, ABCC8, ABCC9, ABCG5, ABCG8, ABHD8, ACE, ADAMTS10, ADAMTS17, ADD1, ADRB1, ADRB2, ADRB3, AGK, AGL, AGRP, AGT, AGTR1, AK1, AKT1, AKT2, ALAS2, ALK, ALPL, AMN, ANGPTL3, ANK1, ANKH, ANKRD11, ANO5, APOA2, APOA5, APOB, APOE, APOH, APPL1, AR, ARL6, ATF7IP, ATM, ATP1B1, ATP6V0A2, B3GALT6, B4GALT7, BARD1, BBS10, BBS12, BBS2, BBS4, BBS5, BBS7, BBS9, BCAR1, BFSP1, BFSP2, BLK, BLM, BMP1, BMP2, BMP5, BMP6, BRAF, BRCA1, BRCA2, BRIP1, C2CD4B, CACNA1C, CACNA1D, CACNA1F, CACNA1I, CACNA1S, CACNB1, CACNB2, CACNB3, CACNB4, CACNG1, CALCR, CAMK1D, CANT1, CAPN10, CARTPT, CASP8, CASR, CCND1, CCND2, CCNE1, CCR5, CDAN1, CDH1, CEL, CELA2A, CHEK2, CHMP4B, CHRNA1, CHRND, CHRNG, CHST3, CISD2, CLCN5, CLCN7, COL11A1, COL1A1, COL1A2, COL2A1, COLGALT2, CP, CREB3L1, CREBBP, CRTAP, CRYAA, CRYAB, CRYBA1, CRYBA2, CRYBA4, CRYBB1, CRYBB2, CRYBB3, CRYGB, CRYGC, CRYGD, CRYGS, CTLA4, CTSK, CUBN, CUL4B, CUX1, CYP17A1, CYP24A1, CYP3A5, DGKB, DHCR7, DHFR, DMP1, DNMBP, DNMT3A, DPP4, DVL1, DVL3, DYRK1B, ECE1, EGLN1, EHBP1, EIF2AK3, ELAC2, ENPP1, EP300, EPAS1, EPB42, EPHA2, EPHB2, EPHX2, EPO, EPOR, ERCC4, ESR1, ESR2, F10, FANCA, FANCB, FANCC, FANCD2, FANCE, FANCF, FANCG, FANCI, FANCL, FBN1, FDPS, FGF10, FGF23, FGFR2, FGFR3, FKBP10, FKBP5, FLNB, FOXE3, FOXP3, FYCO1, G6PC2, G6PD, GAA, GALNT3, GATA4, GATA5, GATA6, GBE1, GCGR, GCK, GCKR, GCNT2, GDF5, GGPS1, GH1, GHR, GHRL, GIPR, GJA3, GJA5, GJA8, GLIS3, GLP1R, GLRX5, GLUD1, GNA11, GNAS, GNB3, GORAB, GPD2, GPI, GYG1, HADH, HCAR2, HCAR3, HCN4, HEATR3, HMGA1, HMGCR, HMMR, HNF1A, HNF1B, HNF4A, HOXB13, HP, HSD11B2, HSF4, HSPA9, HTR2A, HTR3A, IDUA, IFIH1, IFITM5, IFNAR1, IGBP1, IGF2, IGF2BP2, IGFBP5, IL2RA, IL6, INS, INSR, IRS1, IRS2, ITIH4, ITPR3, JAK2, KCNA5, KCNE1, KCNE2, KCNH2, KCNJ11, KCNJ2, KCNK2, KCNK3, KCNMA1, KCNQ1, KDM5C, KDM6A, KLF1, KLF11, KLF5, KLF6, KLHL42, KLLN, KMT2D, KRAS, LAS1L, LDLR, LDLRAP1, LEMD2, LGR4, LIM2, LIPA, LIPC, LIPI, LMNA, LMX1B, LPL, LRP4, LRP5, LSS, LTBP2, LTBP3, LZTR1, MAD1L1, MAD2L2, MAF, MAFB, MAP2K1, MAP2K2, MAP3K1, MAPK8IP1, MC4R, MIMS1, MIP, MKKS, MKS1, MLXIPL, MMP2, MMP9, MNX1, MPLKIP, MSMB, MSR1, MTNR1B, MTR, MTTP, MXI1, MYC, MYH3, MYL4, MYT1L, NBN, NEUROD1, NEUROG3, NF1, NHS, NKX2-5, NKX2-6, NNMT, NOS2, NOS3, NOTCH2, NPC1L1, NPPA, NPR1, NPR2, NR0B2, NR3C1, NR3C2, NRAS, NT5C3A, NUP155, P3H1, P4HB, PALB2, PAM, PANK4, PAPSS2, PAX4, PCNT, PCSK9, PDX1, PFKM, PHB1, PHEX, PHIP, PHKA1, PHKA2, PHKB, PHKG2, PIK3CA, PITX2, PITX3, PKLR, PLAGL1, PLIN1, PLK4, PLOD2, PLS3, PNMT, POC5, POMC, PPARA, PPARG, PPIB, PPM1D, PPP1R17, PPP1R3A, PQBP1, PRKAB1, PRKAG2, PRLR, PTEN, PTGIS, PTH1R, PTH2R, PTHLH, PTPN1, PTPN11, PTPN22, PYCR1, PYGL, PYGM, QPRT, RAD51, RAD51C, RAD51D, RAD54L, RAF1, RAI1, RB1CC1, RECQL4, RETN, RGS5, RHAG, RIN3, RIT1, RNASEL, RNF168, ROR2, RPL11, RPL15, RPL26, RPL35A, RPL5, RPS10, RPS14, RPS17, RPS19, RPS24, RPS26, RPS29, RPS7, RREB1, RRM1, RSPH4A, RUNX2, SCN1B, SCN2B, SCN3B, SCN4B, SCN5A, SCNN1B, SDC3, SEC23B, SEC24D, SEM1, SERPINA6, SERPINF1, SERPINH1, SETBP1, SH2B1, SH2B3, SHOX, SIM1, SIPA1L3, SLC11A2, SLC12A3, SLC16A1, SLC16A11, SLC16A12, SLC25A38, SLC2A2, SLC30A8, SLC34A3, SLC37A4, SLC4A1, SLC5A2, SLC67A1, SLX4, SMARCAL1, SMS, SOAT1, SOS1, SOS2, SOST, SOX9, SP7, SPART, SPTA1, SPTB, SRD5A2, STAC3, STAP1, STARD10, STEAP3, SUMO4, TBX3, TCF7L2, TDRD7, TET2, TFRC, TGFBR2, TLR9, TM6SF2, TMEM38B, TNF, TNFRSF11A, TNFRSF11B, TNFSF11, TP53, TPH2, TPI1, TRNT1, TRPM6, TRPS1, TTC8, TTN, TUBB, TUBB1, TUBGCP6, UBE2T, UCP3, UGT1A1, UGT1A8, UNC45B, USB1, VDR, VHL, VIM, VPS13B, WFS1, WNT1, WNT16, WNT5A, WSCD2, XRCC2, XRCC3, XYLT1, XYLT2, ZFHX3, ZFP36L1, ZFP57, ZMIZ1, ZMPSTE24

Column: mmc2.xlsx-ST6-Unnamed_12; mmc2.xlsx-ST6-Unnamed_13
Genes (501): A1CF, ABCA1, ABCA7, ABCB6, ABCC2, ABCC3, ABCG5, ABCG8, ACACB, ACAN, ACO1, ACVR1C, ADAMTS10, ADAMTS17, ADAMTS3, ADAMTS6, ADAMTSL2, ADAMTSL4, ADCY3, ADCY6, ADCY7, AEBP1, AHI1, AIFM2, AKT1, ALB, ALPL, AMD1, AMIGO1, AMOTL2, ANGPTL2, ANGPTL3, ANGPTL4, ANGPTL8, ANK1, ANKH, ANKRD12, ANKRD27, ANTXR1, APBA1, APEH, APOA1, APOA5, APOB, APOC3, APOE, ARHGEF28, ARK2N, ARMC5, ARPC1B, ASGR1, ASPN, ATAD2, ATG16L1, ATM, ATP13A1, ATR, AXIN1, AXL, B3GNT8, B4GALNT3, BABAM2, BBS5, BCAM, BFSP2, BLTP1, BMP6, BORA, BPIFB6, BRCA1, BRCA2, CA1, CACNA1A, CAD, CADM1, CALCRL, CALR, CAPN15, CARM1, CASP7, CASR, CCDC3, CCDC66, CCNF, CD109, CD248, CD276, CDCA4, CDK6, CERCAM, CERS2, CETP, CFAP65, CHD8, CHEK2, CHSY1, CLEC11A, CLEC3A, CNNM3, CNNM4, CNPY2, COL11A1, COL1A1, COL21A1, COL24A1, COL27A1, COL4A3, COL4A4, COL5A3, COL6A1, COL8A1, COL8A2, COLGALT2, COQ8A, CPAMD8, CPD, CPED1, CPNE1, CPPED1, CPT1A, CPZ, CREB3L1, CREB3L3, CRISPLD1, CRISPLD2, CTU2, CUL9, CYP19A1, CYP24A1, CYP2B6, DAAM2, DAP, DBH, DCAF17, DDR2, DDX50, DGAT2, DGKD, DIDO1, DISP1, DLX3, DNAH1, DOCK6, DPP3, DPP4, DPP9, DTL, DVL1, E2F8, EEF2, EGLN1, EGLN2, ELN, ENPP2, EPO, EPOR, ESR1, EXD1, EXTL3, EZH1, FAM111A, FAM20C, FAM234A, FBLN5, FBN1, FBN2, FBXL19, FBXO17, FBXW5, FBXW8, FCGRT, FEN1, FER, FES, FGB, FGF2, FGFR3, FIBIN, FLNB, FRYL, FRZB, FUBP3, G6PC1, G6PC2, GAB1, GALNT5, GAS6, GATA5, GCK, GCKR, GCM2, GEM, GFPT2, GH1, GHR, GHRH, GHSR, GIGYF1, GIPR, GLI3, GMPR, GNB1, GP1BB, GPR151, GRAMD2A, GREM2, GRK5, GRM4, GUCY1A1, GYG1, H1-10, HBA2, HBB, HBM, HECA, HECTD4, HERC1, HHIPL1, HLA-B, HLA-C, HMCN1, HMG20B, HMGA2, HMGCR, HNF1A, HNF4A, HOXB13, HPN, HSD11B2, HTRA1, ICE1, IFIH1, IGF1R, IGF2BP2, IGFALS, IHH, INPPL1, INSC, INSR, INSRR, IRS1, JAK2, JMJD4, KCNIP1, KEAP1, KIF1C, KLF1, KLHL36, KLHL9, LCAT, LCORL, LDLR, LGR4, LGR5, LIPC, LOXL2, LPL, LPP, LRP10, LRP4, LRP5, LTBP1, LTBP2, LTBP3, LY6G6C, MAU2, MC3R, MC4R, MDC1, MEN1, MEPE, MFSD2B, MIB1, MICA, MIP, MITF, MKRN3, MLXIPL, MOGAT3, MRC2, MROH2A, MTMR11, NELFA, NF1, NFIC, NHERF2, NIBAN2, NIM1K, NKAPL, NME3, NOS3, NOSTRIN, NOTCH4, NOX4, NPAS4, NPC1, NPC1L1, NPPC, NPR1, NPR2, NPR3, NR1H3, NR1I3, OPRM1, OR2W1, OSGIN1, P4HA1, PACC1, PALB2, PAM, PAPPA, PAPPA2, PCK1, PCK2, PCNX3, PCSK1, PCSK9, PDE11A, PDE3B, PDE5A, PFKM, PHAF1, PHC3, PHKB, PIEZO1, PITX1, PKD1, PKLR, PKN2, PLA2G12A, PLAG1, PLCB3, PLCD1, PLIN1, PLIN4, PLOD1, PLPP1, PLVAP, POLB, POR, PPARA, PPARG, PPP1R18, PPP1R37, PPP4R3B, PREPL, PTCH1, PTH1R, PTPN11, PTPRJ, PUS7, PXDN, RAB38, RARA, RASSF1, RBKS, RIF1, RNF187, RNF217, ROBO1, RORC, RPL3L, RPL5, RPS6KB2, RRAS, RRBP1, RRM1, RSBN1L, RTEL1, RTN4, SAG, SAMD4A, SAMHD1, SCAF1, SCAP, SCMH1, SCUBE3, SEC23B, SELENON, SERPINA1, SERPINH1, SF3B1, SH2B3, SHBG, SIDT2, SIPA1, SLBP, SLC11A1, SLC12A3, SLC13A1, SLC15A2, SLC22A3, SLC22A5, SLC25A30, SLC30A8, SLC34A3, SLC38A4, SLC4A1, SLC5A3, SLC6A19, SLCO1B1, SLCO1B3, SLCO1C1, SMAD6, SMAD7, SMG7, SMOX, SMURF2, SNED1, SNX17, SNX8, SOCS2, SOCS5, SOST, SP7, SPARC, SPATA31H1, SPRED2, SPSB3, SPTA1, SPTB, SRSF2, STAB1, STC2, SUSD1, SUZ12, SVEP1, SYPL2, TACR3, TAP2, TARS2, TBC1D2B, TCF19, TCIM, TEAD3, TERT, TET1, TFR2, TFRC, TG, TGFB3, THBS3, TIMD4, TLK1, TM6SF2, TMEM150B, TMEM158, TNFRSF10B, TNFRSF13B, TNRC6A, TNRC6B, TNXB, TOMM40, TRANK1, TRAPPC13, TRIM10, TRIM27, TRIM40, TRIM68, TRPC4AP, TRPM7, TRPM8, TSC22D4, TSHR, TTN, TUT7, TXLNA, TYMP, UBA7, UBE2Z, UBR2, UGGT2, UGT1A1, UGT1A10, UGT1A3, UGT1A4, UGT1A5, UGT1A6, UGT1A7, UGT1A8, UGT1A9, UGT2B7, UHRF2, USP40, VASN, WASHC2C, WDR6, WNT1, WNT16, WNT4, WNT5B, ZBTB45, ZBTB7C, ZCCHC24, ZFAT, ZNF229, ZNF3, ZNF366, ZNF518A, ZNF646, ZYG11B

Column: mmc2.xlsx-ST9-Unnamed_12; mmc2.xlsx-ST9-Unnamed_13
Genes (349): A1CF, ABCA1, ABCB1, ABCC2, ABCC3, ABCG5, ABCG8, ACAN, ACO1, ADAMTS10, ADAMTS17, ADAMTS3, ADAMTS6, ADAMTSL2, ADAMTSL4, ADCY6, AEBP1, ALB, ALPL, AMD1, AMIGO1, ANGPTL2, ANGPTL3, ANGPTL4, ANGPTL8, ANK1, ANTXR1, APEH, APOA5, APOB, APOC3, ARHGEF28, ARK2N, ARMC5, ASGR1, ASPN, ATM, ATP13A1, ATP1A2, AXL, B4GALNT3, BABAM2, BFSP2, BLTP1, BMP6, BRCA1, BRCA2, CACNA1A, CAD, CARM1, CASP7, CASR, CCDC3, CCDC66, CD109, CD276, CD63, CDK6, CETP, CFAP65, CHD8, CHEK2, CHSY1, CLEC11A, CLEC3A, CNNM3, CNNM4, CNPY2, COL11A1, COL1A1, COL21A1, COL24A1, COL27A1, COL4A3, COL4A4, COL5A3, COL8A2, COLGALT2, COQ8A, CPAMD8, CPD, CPED1, CPZ, CREB3L3, CRISPLD1, CRISPLD2, CYP19A1, CYP24A1, DAAM2, DAP, DBH, DCAF17, DDR2, DDX50, DGAT2, DGKD, DISP1, DPP4, DPP9, DTL, DVL1, E2F8, EGLN1, EGLN2, ELN, EPO, EPOR, ESR1, EXD1, EXTL3, EZH1, FAM111A, FAM20C, FAM234A, FBLN5, FBN1, FBN2, FBXO17, FBXW5, FCGRT, FGB, FGF2, FGFR3, FIBIN, FLNB, FRZB, G6PC1, G6PC2, GALNT5, GAS6, GATA5, GCK, GCKR, GCM2, GEM, GFPT2, GH1, GHR, GHRH, GHSR, GIGYF1, GLI3, GMPR, GNB1, GPR151, GRAMD2A, GRK5, GYG1, H1-10, HBA2, HBB, HBM, HECA, HECTD4, HHIPL1, HMCN1, HMG20B, HMGA2, HMGCR, HNF1A, HNF4A, HOXB13, HTRA1, ICE1, IGF1R, IGF2BP2, IGFALS, IHH, INPPL1, INSC, INSR, INSRR, IQGAP2, IRS1, JAK2, KCNIP1, KEAP1, KLF1, KLHL36, KLHL9, LCAT, LCORL, LDLR, LIPC, LOXL2, LPL, LPP, LRP5, LTBP1, LTBP2, LTBP3, MC3R, MC4R, MEPE, MFSD2B, MIB1, MICA, MIP, MITF, MKRN3, MLXIPL, MRC2, MROH2A, NELFA, NF1, NFIC, NHERF2, NIM1K, NME3, NPC1L1, NPPC, NPR1, NPR2, NPR3, NR1H3, NR1I3, OCA2, OPRM1, OSGIN1, P4HA1, PACC1, PALB2, PAM, PAPPA, PAPPA2, PCK2, PCSK1, PCSK9, PDE11A, PDE3B, PDE5A, PHKB, PIEZO1, PITX1, PKD1, PKLR, PKN2, PLA2G12A, PLCD1, PLIN1, PLIN4, PLOD1, PLPP1, POLB, PPARG, PPP4R3B, PTPN11, PTPRJ, PUS7, PXDN, RARA, RFC1, RHAG, RIF1, RNF187, RORC, RPL3L, RPS6KB2, RRBP1, RRM1, RSBN1L, RTEL1, SAG, SAMHD1, SCAF1, SCAP, SCMH1, SCUBE3, SEC23B, SERPINH1, SF3B1, SH2B3, SIPA1, SLC11A1, SLC13A1, SLC25A30, SLC30A8, SLC34A3, SLC4A1, SLC5A3, SLCO1B1, SLCO1B3, SLCO1C1, SMAD6, SMOX, SMURF1, SMURF2, SNX17, SNX8, SOCS2, SOST, SP7, SPRED2, SPTA1, SPTB, SRSF2, STAB1, STC2, SUSD1, TACR3, TBC1D2B, TCF19, TCIM, TERT, TET1, TFR2, TFRC, TGFB3, THBS3, TIMD4, TLK1, TM6SF2, TMEM158, TNFRSF10B, TNFRSF13B, TRANK1, TRAPPC13, TRIM40, TRIM68, TRPC4AP, TRPM8, TTN, TUT7, UBE2Z, UBR2, UGGT2, UGT1A1, UGT1A10, UGT1A3, UGT1A4, UGT1A5, UGT1A6, UGT1A7, UGT1A8, UGT1A9, UGT2B7, UHRF2, USP40, WDR6, WNT1, WNT16, WNT4, WNT5B, ZBTB45, ZFAT, ZNF229, ZNF366, ZNF518A, ZNF646

Column: mmc2.xlsx-ST10-Unnamed_12; mmc2.xlsx-ST10-Unnamed_13
Genes (212): A1CF, ABCA1, ABCC2, ABCC3, ABCG5, ACAN, ACO1, ACVR1C, ADAMTS10, ADAMTS17, ADAMTS3, ADAMTS6, ADAMTSL2, ADCY6, ALB, ALPL, AMIGO1, ANGPTL2, ANGPTL3, ANGPTL4, ANK1, APEH, APOB, APOC3, ARHGEF28, ARK2N, ASGR1, AXL, B4GALNT3, BFSP1, BFSP2, BMP6, CAD, CASP7, CASR, CD109, CDK6, CFAP65, CHEK2, CLEC3A, CNNM3, CNNM4, COL11A1, COL21A1, COL27A1, COL4A3, COL8A2, COLGALT2, COQ8A, CPD, CPED1, CREB3L3, CRISPLD1, CRISPLD2, CYP19A1, CYP24A1, DBH, DCAF17, DDR2, DGKD, DOCK6, DPP9, DTL, DVL1, EGLN1, EGLN2, ELN, ESR1, EXD1, EXTL3, FAM20C, FBN1, FBXW5, FGB, FGF2, FGFR3, FIBIN, FLNB, G6PC1, G6PC2, GALNT5, GATA5, GCK, GCM2, GFPT2, GH1, GHR, GHRH, GHSR, GIGYF1, GLI3, GMPR, GNB1, GRAMD2A, GYG1, HBM, HMGA2, HMGCR, HNF4A, HOXB13, HTRA1, IGF1R, IGF2BP2, IGFALS, IHH, INSC, INSR, INSRR, IRS1, JAK2, KEAP1, KLHL36, LCAT, LDLR, LIPC, LPL, LPP, LRP5, LTBP1, LTBP3, MC3R, MC4R, MFSD2B, MIP, MITF, MKRN3, MLXIPL, MROH2A, NFIC, NHERF2, NPC1L1, NPPC, NPR2, NPR3, NR1H4, OPRM1, OSGIN1, PAM, PAPPA, PCSK9, PDE3B, PDE5A, PHKB, PIEZO1, PITX1, PKLR, PLA1A, PLA2G12A, PLIN1, POLB, PPARG, PPP4R3B, PTPN11, PUS7, RARA, RPS6KB2, RRM1, SAG, SAMHD1, SCAF1, SCMH1, SCUBE3, SERPINH1, SF3B1, SH2B3, SIPA1, SLC11A1, SLC25A30, SLC30A8, SLC34A3, SLC4A1, SLC5A3, SLCO1B1, SLCO1B3, SLCO1C1, SMAD3, SMAD6, SMOX, SNX8, SP7, SPRED2, SRSF2, SSTR5, STC2, SUSD1, TERT, TET1, TFR2, THBS3, TM6SF2, TNFRSF13B, TRPM8, TUT7, UBE2Z, UGT1A1, UGT1A10, UGT1A3, UGT1A4, UGT1A5, UGT1A6, UGT1A7, UGT1A8, UGT1A9, UGT2B7, UHRF2, USP40, WDR6, WNT1, ZFAT, ZNF229, ZNF366, ZNF646
